Paper: PMC11623148
Source: Rummagene, which extracts columns of genes from supplementary tables. Genes are given as human symbols even where the study used another organism, and not in the table's order.

Column: AMS-20-5-171956-s1.xlsx-DEGs-Unnamed_8
Genes (2209): ABCA3, ABCA6, ABCA9, ABCB4, ABCC10, ABCC3, ABHD14A, ABHD14A-ACY1, ABHD17C, ABHD2, ACAP1, ACBD3, ACBD5, ACKR1, ACOT7, ACOT8, ACP6, ACSL1, ACSL4, ACSL5, ACTN4, ACTR2, ACVR1C, ACYP1, ADA2, ADAM10, ADAM33, ADAM9, ADAMTS1, ADAMTS3, ADAP1, ADARB1, ADCY1, ADCYAP1, ADGRE2, ADGRF5, ADGRG2, ADH1B, ADHFE1, ADIPOQ, ADORA2B, ADRB2, ADSS2, AFAP1L2, AGAP1, AGPS, AGR2, AGR3, AGTR1, AHCYL2, AHNAK2, AIMP2, AJUBA, AKAP1, AKAP7, AKIP1, AKR1C3, ALB, ALDH3A1, ALDOA, ALKAL2, ALKBH5, ALS2CL, AMD1, AMIGO2, AMPH, ANK2, ANKDD1A, ANKMY2, ANKRD22, ANKRD33B, ANKRD44, ANKRD50, ANLN, ANXA10, ANXA11, ANXA3, ANXA4, ANXA8L1, AOAH, AOC1, AP1M2, AP1S1, AP2B1, APLP2, APOBEC1, APOBEC3A_B, APOC3, APOL1, APPL1, AQP12B, ARC, AREG, ARFIP1, ARHGAP1, ARHGAP12, ARHGAP24, ARHGAP26, ARHGAP32, ARHGAP4, ARHGAP42, ARHGAP5, ARHGAP9, ARHGEF15, ARHGEF16, ARHGEF28, ARHGEF5, ARHGEF6, ARID5A, ARL14, ARL4A, ARL6IP1, ARL6IP6, ARPC1A, ARPC5, ARRB2, ARRDC1, ARRDC2, ART3, ARV1, ASAP2, ASL, ASNS, ASPA, ASPHD1, ASPM, ASS1, ATAD2, ATAT1, ATIC, ATL3, ATP10B, ATP11C, ATP1B1, ATP2C1, ATP2C2, ATP8B4, ATP9A, ATXN7, ATXN7L3B, AURKA, AVEN, B3GNT3, B4GALT4, B4GALT5, BACE2, BACH2, BAIAP2L1, BATF2, BATF3, BCAR3, BCAS1, BCL2L1, BCL2L15, BCL6, BCOR, BDKRB1, BEAN1, BEND4, BEX4, BHLHE22, BHLHE41, BID, BIK, BIN2, BLACAT1, BLCAP, BLK, BLOC1S3, BMAL2, BMP4, BOLA1, BOLA2B, BPGM, BRCA1, BRCC3, BRI3, BROX, BSG, BTBD10, BTBD6, BTG1, BTK, BUB1B, C10orf143, C16orf89, C19orf33, C1GALT1, C1QBP, C1QTNF1, C1orf116, C1orf162, C1orf226, C22orf39, C2CD4B, C2orf76, C3AR1, C3orf80, C4BPB, C5AR1, C5orf34, C5orf46, C6, C6orf120, C6orf132, C6orf141, C7, C8orf44-SGK3, C9orf152, C9orf72, CA4, CABLES1, CACNB3, CALHM6, CALU, CAMK2N1, CAMSAP2, CAND2, CAPG, CAPN1, CAPN12, CAPN2, CAPN5, CAPN8, CAPS, CASD1, CASP10, CASP6, CAVIN2, CAVIN3, CBFA2T3, CBLC, CBR1, CBX7, CCDC110, CCDC125, CCDC141, CCDC24, CCDC3, CCDC51, CCDC68, CCDC69, CCDC74B, CCDC80, CCDC9B, CCL19, CCL2, CCL3L3, CCL4, CCL8, CCN1, CCN5, CCNB1, CCNB2, CCND1, CCNL2, CCR1, CCR2, CCR5, CCR6, CD14, CD151, CD163, CD1D, CD22, CD247, CD27, CD28, CD2AP, CD300LG, CD36, CD37, CD3E, CD4, CD46, CD48, CD52, CD53, CD55, CD58, CD69, CD79A, CD84, CD86, CD8A, CD9, CD93, CD96, CDC14B, CDC20, CDC25B, CDC34, CDC37L1, CDC40, CDC42BPA, CDC42EP5, CDC50B, CDCA5, CDCA7, CDCP1, CDH3, CDH5, CDK1, CDK18, CDK2AP1, CDK5, CDK7, CDKN1A, CDO1, CDR2L, CDS1, CEACAM1, CEACAM5, CEACAM6, CEBPD, CENPK, CENPN, CENPS-CORT, CENPU, CENPV, CENPW, CEP55, CEP72, CEP85L, CERK, CERS4, CERS6, CETN2, CETP, CFB, CFD, CFDP1, CFP, CGN, CH25H, CHAC1, CHAC2, CHAMP1, CHD1, CHIT1, CHL1, CHMP1A, CHMP2A, CHMP4B, CHMP4C, CHMP5, CHPF, CHRDL1, CHST2, CHST9, CHSY1, CIART, CIB1, CIRBP, CISD3, CITED2, CKAP5, CKLF, CKLF-CMTM1, CKMT1A, CKS1B, CLCN3, CLDN1, CLDN12, CLDN18, CLDN5, CLDN7, CLEC10A, CLEC1A, CLIC1, CLIC2, CLIC3, CLIP2, CLN8, CLPS, CLRN3, CLSTN1, CLSTN2, CLTB, CMAS, CMPK2, CNIH4, CNKSR1, CNNM4, CNOT11, CNOT12, CNOT7, CNRIP1, CNTRL, COG4, COL10A1, COL11A1, COL14A1, COL16A1, COL17A1, COL1A1, COL21A1, COL22A1, COL4A3, COL5A1, COL5A2, COL6A6, COL7A1, COMT, COPG1, COPS3, COPS7A, COQ10A, COQ9, CORO1B, CORO2A, CORO2B, COX7A1, COXFA4L3, CPD, CPOX, CPQ, CPTP, CR1, CR1L, CRABP2, CRB3, CREB3L1, CREB3L4, CREM, CRIPT, CRY1, CRY2, CRYBG2, CRYZ, CSF1R, CSF2RB, CSF3, CSF3R, CSGALNACT1, CSNK2A1, CSRNP1, CST1, CST2, CST4, CST6, CSTB, CSTF2T, CSTPP1, CTAGE8, CTBP2, CTDSPL, CTHRC1, CTPS2, CTSA, CTSD, CTSE, CTSF, CTSG, CTSL, CTSW, CUEDC1, CUTC, CXCL12, CXCL16, CXCL17, CXCR2, CXCR5, CXCR6, CXorf38, CXorf65, CYB5B, CYB5D1, CYB5R2, CYBA, CYFIP2, CYP2B6, CYP2J2, CYP2S1, CYP3A5, CYP4F12, CYP4F3, CYRIA, CYSTM1, CYTH2, CYTH4, CYYR1, DACH2, DAG1, DCAF10, DCBLD1, DCBLD2, DCLK1, DCTPP1, DCUN1D3, DCUN1D4, DDA1, DDX51, DDX60, DECR2, DEDD2, DEF6, DEFA1B, DENND1C, DENND2B, DENND4A, DENND5A, DENND5B, DEPDC1, DEPTOR, DERA, DGAT1, DHCR24, DHFR, DHX32, DIMT1, DIRAS1, DIRAS2, DIS3L, DKK1, DLC1, DLG5, DLGAP5, DLL1, DMD, DMRTC1B, DMXL1, DNAAF4, DNAJA1, DNAJB9, DNAJC10, DNAJC13, DNAJC15, DNAJC22, DNAJC27, DNAJC9, DNAL4, DNPEP, DNTTIP1, DOCK10, DOCK11, DOCK8, DOK2, DPCD, DPEP2, DPP3, DPT, DPY19L2, DQX1, DSC2, DSG2, DSP, DTHD1, DTL, DTNA, DTX3L, DTX4, DUOX2, DUS4L, DUSP1, DUSP10, DUSP14, DUSP23, DYNC1I2, DYNC1LI2, DYNC2I2, DYNC2LI1, DYRK2, E2F7, E2F8, EBF1, EBI3, EBP, ECHDC3, ECI1, ECM1, ECRG4, ECSCR, ECT2, EDEM3, EDNRA, EDNRB, EFEMP1, EFHC1, EFNA1, EFNA4, EFNB1, EFNB2, EGFLAM, EGLN3, EGR1, EGR3, EHBP1, EHF, EHHADH, EID3, EIF1B, EIF2AK3, EIF2S1, EIF4E2, EIF4E3, EIF6, EIPR1, ELF3, ELMO1, ELMO3, ELMOD2, ELOB, ELOVL6, EMC8, EML1, EML6, EMP1, ENC1, ENO2, ENPEP, ENPP2, ENTPD6, ENTREP2, EPAS1, EPB41L1, EPB41L3, EPCAM, EPDR1, EPHA2, EPHB4, EPHX4, EPM2A, EPOP, EPPK1, EPRS1, EPS8, EPS8L2, EPS8L3, EPSTI1, ERAP1, ERI2, ERMP1, ERN2, ERO1A, ERO1B, ESM1, ESR1, ESRP1, ETHE1, ETNK1, ETV6, EVL, EVPL, EXOC1, EXOSC7, EXPH5, EZH2, EZR, F11R, F12, F8, FA2H, FABP4, FADD, FADS3, FAF2, FAHD1, FAM107A, FAM111A, FAM114A1, FAM117A, FAM185A, FAM216A, FAM222B, FAM228B, FAM3D, FANCF, FANCI, FANCL, FANK1, FAT1, FBLIM1, FBLN5, FBXL2, FBXO32, FCGR2B, FCMR, FCRL2, FCRLA, FCSK, FDFT1, FERMT1, FES, FGD6, FGF2, FGFR1, FGL2, FGR, FHDC1, FHL2, FITM2, FKBP11, FKBP1B, FKBP9, FLI1, FLNB, FLRT3, FLT3, FN1, FNBP1, FNBP1L, FNTB, FOLR2, FOS, FOSB, FOXF2, FOXO3, FOXO3B, FOXQ1, FPGT, FREM1, FRYL, FRZB, FSCN1, FUNDC1, FUT3, FUT4, FXN, FXYD1, FXYD3, FYTTD1, FZD10, FZD2, FZD6, GAB3, GABRP, GADD45B, GALE, GALK2, GALNS, GALNT10, GALNT12, GALNT3, GALNT5, GALNT6, GALNT7, GAPDH, GAPT, GAS7, GBP2, GCH1, GCHFR, GCNT3, GDPD3, GDPD5, GEMIN4, GET4, GFPT1, GFPT2, GFUS, GGA2, GGTA1, GHR, GID8, GIMAP4, GIMAP6, GIMAP7, GIMAP8, GINS1, GIPC1, GJA4, GJB2, GJB3, GLIPR2, GLRX2, GMFG, GMPPA, GNAL, GNG12, GNG7, GNL3, GNPAT, GOLGA2, GOLGA8N, GOLPH3L, GOLT1A, GOT2, GPAM, GPATCH2, GPBP1L1, GPC3, GPD2, GPHA2, GPIHBP1, GPR155, GPR171, GPR183, GPR35, GPR4, GPR65, GPR87, GPRASP1, GPRC5A, GPX2, GPX3, GPX8, GRAMD2B, GRB7, GRHL2, GRP, GSK3B, GSKIP, GSR, GSS, GSTK1, GSTM5, GSTO2, GSTP1, GTF2IRD1, GULP1, GZMB, H1-0, H1-2, H2AC19, H2AC25, H2AC6, H2BC12, H2BC12L, H2BC21, H2BC5, H2BC9, H3-3A, HACD3, HARS2, HAS1, HAS2, HBA2, HBEGF, HCFC1R1, HCK, HCLS1, HCST, HDAC1, HDGF, HDHD3, HEMK2, HENMT1, HERC1, HGF, HIC2, HIF3A, HINT3, HK2, HLF, HMBS, HMGA1, HMGB3, HMGCS2, HMMR, HMOX1, HOXB5, HOXB7, HOXC4, HOXC6, HP, HPS3, HRAS, HS2ST1, HSBP1L1, HSD11B1, HSD17B2, HSD17B6, HSPA12A, HSPB1, HSPB8, HTATIP2, HTRA3, IAPP, IBA57, ICA1, ICAM3, ICMT, ICOS, ID1, ID4, IDH1, IER5L, IFI16, IFI27, IFI27L2, IFI35, IFI44, IFI6, IFIT1, IFIT2, IFIT3, IFT172, IFT70A, IFT81, IGF1, IGF2BP2, IGFBP3, IGFL2, IGFLR1, IGSF9, IKZF3, IL10RA, IL17RA, IL17RB, IL18, IL18R1, IL18RAP, IL1B, IL1R1, IL1RN, IL21R, IL33, IL33R, IL6, IL6R, IL6ST, INAFM2, INAVA, INF2, INHBA, INMT, INPP4A, INSIG1, INSIG2, INSM1, IPCEF1, IPO5, IQCE, IRAG2, IRF4, IRF6, IRS1, ISG15, IST1, ITGA2, ITGA3, ITGA6, ITGA8, ITGB1, ITGB4, ITIH5, ITK, ITM2A, ITPA, ITPKB, ITPR2, ITPRIPL2, IYD, JADE1, JAKMIP1, JAML, JAZF1, JPT1, JUNB, JUP, KANK3, KAT2B, KATNB1, KBTBD8, KCNA5, KCNJ6, KCNK3, KCNK6, KCNN4, KCNS3, KCTD1, KCTD12, KCTD3, KCTD5, KDELR3, KDM3A, KDR, KEAP1, KHDC4, KIAA0319L, KIAA1217, KIF11, KIF13A, KIF13B, KIF14, KIF18A, KIF18B, KIF20A, KIF23, KIF4A, KL, KLB, KLF10, KLF3, KLF5, KLF7, KLHDC1, KLHL15, KLHL26, KLK10, KLK6, KLK7, KLKB1, KLRB1, KLRF1, KLRG1, KMO, KNL1, KNOP1, KNTC1, KRT15, KRT16, KRT17, KRT18, KRT19, KRT23, KRT6B, KRT8, KRT80, KRTCAP3, LACTB2, LAD1, LAMA5, LAMB3, LAMC2, LAMTOR2, LARP4B, LARP6, LASP1, LAT, LAX1, LCN10, LCN2, LCP1, LCP2, LDAF1, LDAH, LDB2, LDHB, LDOC1, LEMD1, LEP, LETM2, LGALS2, LGALS3BP, LGALS4, LGALS9, LHFPL6, LIFR, LILRA2, LILRB1, LILRB2, LILRB3, LILRB5, LIMA1, LIPH, LLGL2, LMBR1, LMO2, LMO4, LOC100652777, LOC100996696, LONRF2, LPAR1, LPCAT2, LPCAT4, LPGAT1, LRATD2, LRFN5, LRP10, LRP5, LRRC1, LRRC2, LRRC31, LRRC42, LRRC4C, LRRC57, LRRC70, LRRC8A, LRRFIP1, LRRK2, LRRN1, LRRN3, LSM12, LSR, LTBP1, LTV1, LVRN, LY6D, LY6E, LY75, LY75-CD302, LY86, LYPD6B, LYPLA1, LYVE1, MACC1, MAFB, MAGEE1, MAGEH1, MAK16, MAL2, MALL, MAMLD1, MAN1A1, MANBAL, MANEAL, MANSC1, MAP3K13, MAP3K14, MAP3K8, MAP4K1, MAP7D3, MAPK10, MAPK13, MAPK6, MARCKSL1, MARVELD1, MARVELD2, MARVELD3, MAST2, MAST3, MAT1A, MAT2A, MBOAT1, MBOAT2, MBOAT7, MBP, MCM2, MCM7, MCTP1, MCU, MDK, MDN1, MEAK7, MEDAG, MELK, MEOX1, MERTK, MET, MFAP2, MFAP4, MFSD6, MGAT4A, MGAT4B, MGLL, MGME1, MGST2, MGST3, MIA, MICA, MICALL2, MICOS10-NBL1, MICU1, MICU3, MIEN1, MIMS2, MIPEP, MIS12, MISP, MKKS, MLH3, MLPH, MMEL1, MMP1, MMP11, MMP19, MMP28, MMP7, MMRN1, MMRN2, MNDA, MNS1, MOB3A, MOCOS, MORC2, MOV10, MPEG1, MPP1, MPST, MPV17L, MPZL2, MRAP, MRE11, MRGBP, MRLN, MRM3, MROH6, MROH7, MRPL30, MRPL42, MRPS35, MS4A14, MS4A4A, MS4A7, MSLN, MSMO1, MSRB2, MST1R, MSX1, MT1E, MT1G, MT1H, MT1HL1, MT1M, MT1X, MT2A, MTFR2, MTHFD2, MTMR11, MTO1, MTURN, MTUS2, MTX2, MUC1, MUC13, MUC16, MUC20, MUC5AC, MUCL3, MVP, MX1, MXRA5, MYBL1, MYC, MYEOV, MYH10, MYH3, MYL12A, MYL12B, MYO1E, MYO1F, MYO1G, MYO5C, MYO6, MYOC, MYOF, MYRF, MYRIP, MZB1, MZT1, N4BP2, NABP1, NAF1, NANOS1, NAP1L1, NAP1L2, NAP1L5, NAPEPLD, NAPRT, NAT14, NAV2, NBEAL1, NBL1, NCAPD2, NCAPG, NCF1, NCF4, NCK1, NCKAP1L, NCOA1, NCOA5, NDC80, NDE1, NDEL1, NDFIP2, NDNF, NDRG4, NDUFAF4, NECTIN2, NECTIN4, NEK2, NEK3, NEK6, NELL2, NEO1, NET1, NFASC, NFE2L3, NFIL3, NFKB1, NFKBIA, NGEF, NGFR, NHS, NHSL3, NIBAN1, NIBAN2, NIF3L1, NINL, NIPSNAP1, NIPSNAP3B, NLRC4, NLRP3, NME3, NMI, NMRAL1, NMT2, NMU, NOC3L, NOL3, NOLC1, NOP16, NOVA1, NPEPPS, NPR1, NPR3, NPY1R, NQO1, NR1I2, NR2C2AP, NR3C1, NR4A1, NR4A2, NR4A3, NREP, NRN1, NRROS, NSMCE2, NSUN4, NT5E, NTHL1, NTPCR, NUB1, NUDT15, NUF2, NUP210, NUP37, NUP62CL, NUSAP1, NXF1, NXPE3, OAS1, OAS2, OAS3, OASL, OCIAD2, OCLN, ODC1, OGN, OLFM4, OMD, ORC4, ORMDL2, OSBPL3, OSBPL5, OSR1, OSTM1, OXR1, OXTR, P2RX1, P2RY10, P2RY13, P2RY8, P3H2, P3H4, P4HA1, PAFAH1B3, PAG1, PAIP1, PAK3, PAK4, PALB2, PALMD, PAPSS2, PAQR4, PAQR8, PARD3, PARN, PARP12, PARP14, PARP15, PARP3, PARP4, PARP9, PARVB, PATJ, PATL1, PATL2, PBK, PCDH1, PCDH19, PCDH7, PCDHB14, PCDHB9, PCDHGA4, PCF11, PCGF3, PCLAF, PCYT2, PDCD4, PDE12, PDE2A, PDE4B, PDIA3, PDIA4, PDK4, PDLIM5, PDLIM7, PDP1, PDZD11, PDZK1IP1, PECAM1, PEG3, PENK, PER2, PEX11B, PEX13, PFAS, PFKP, PGAP4, PGRMC1, PHACTR1, PHACTR3, PHETA2, PHF10, PHLPP2, PHOSPHO2-KLHL23, PI3, PIAS3, PID1, PIGC, PIK3C2B, PIK3CB, PIK3CD, PIK3R1, PIK3R2, PIK3R3, PIM1, PIP4K2C, PKIG, PKM, PKN3, PKNOX2, PKP2, PKP4, PLA2G2A, PLA2G2D, PLAAT3, PLAAT5, PLAC8, PLAC9, PLAGL1, PLAT, PLBD1, PLCB2, PLCB3, PLCH1, PLCL2, PLCXD3, PLEC, PLEK, PLEK2, PLEKHA1, PLEKHA7, PLEKHG6, PLEKHO2, PLIN1, PLIN4, PLLP, PLOD1, PLOD3, PLP2, PLPP1, PLPP2, PLPP3, PLPP4, PLS1, PLTP, PLXNB2, PM20D2, PMAIP1, PMEPA1, PNKP, PNLIP, PNOC, PNRC1, POC1B, PODN, POLB, POLD4, POLR1E, POLR2H, PON2, POU2AF3, POU2F3, POU6F1, PPARG, PPDPF, PPIC, PPIL4, PPL, PPM1D, PPM1K, PPP1R13L, PPP1R14B, PPP1R14D, PPP1R15B, PPP1R16B, PPP1R1A, PPP1R26, PPP1R35, PPP1R36, PPP1R3D, PPP2R1B, PPP3CB, PPP3CC, PPP4C, PPRC1, PRAG1, PRC1, PRDM6, PRELID2, PRELID3B, PREX1, PRF1, PRG4, PRKAB1, PRKAB2, PRKAR2B, PRKCI, PRKCQ, PRKCZ, PRMT9, PROK2, PROM1, PROM2, PRP4K, PRPF8, PRPH2, PRR13, PRR15, PRR15L, PRR5L, PRRC1, PRRG1, PRRG4, PRSS16, PRSS22, PRSS35, PRSS8, PRTFDC1, PRXL2B, PRXL2C, PSCA, PSD3, PSMD4, PSMG3, PSRC1, PSTPIP1, PTER, PTGDS, PTGFRN, PTGR1, PTK2, PTK6, PTPN1, PTPN12, PTPN3, PTPRC, PTPRF, PTPRG, PTPRH, PTPRK, PTPRR, PTTG1, PTTG1IP, PTX3, PXDC1, PXYLP1, PYCARD, PYGB, PYHIN1, QSOX2, RAB11A, RAB11FIP1, RAB25, RAB27B, RAB37, RAB39B, RACGAP1, RAD21, RAD50, RAD51AP1, RAD54B, RAI14, RALA, RALBP1, RAMP3, RANBP2, RAPGEF4, RAPGEFL1, RASAL1, RASAL3, RASD1, RASGRP2, RASIP1, RASL12, RASSF2, RASSF6, RASSF7, RBFOX2, RBM33, RBM41, RBM43, RBM47, RBP7, RCAN1, RCAN2, RCCD1, RCL1, RCSD1, RDH13, REEP3, REEP4, REG4, RELN, REPS2, RERGL, RETSAT, REV3L, RFC4, RFC5, RGCC, RGL1, RGL4, RGPD2, RGPD6, RGS18, RGS2, RHBDF1, RHBDL2, RHNO1, RHOC, RHOD, RHOQ, RHPN2, RIGI, RIN2, RIOK1, RIOK3, RIPK4, RIPOR2, RIPOR3, RIT1, RMI1, RMI2, RNASEH2A, RNF125, RNF128, RNF141, RNF166, RNF182, RNF183, RNF207, RNF38, RNF39, RNF43, RPGR, RPL15, RPL31, RPP25, RPP30, RRAS, RRM2, RSAD2, RSL1D1, RSPH1, RSPH10B2, RSPO3, RTKN, RTN1, RTP4, RUBCNL, RUSC1, S100A10, S100A11, S100A12, S100A14, S100A16, S100A2, S100A6, S100A8, S100A9, S100P, S1PR1, S1PR3, SAC3D1, SACK1D, SACK1H, SACS, SALL4, SAMD13, SAMD4A, SAMD9, SAMHD1, SAMSN1, SANBR, SAPCD2, SASH1, SASH3, SATB2, SCCPDH, SCN3A, SCN4B, SCNN1A, SDC1, SDC4, SDF2L1, SDK1, SDR16C5, SDR42E1, SEC11C, SEL1L, SELE, SELENOK, SELENOP, SELL, SELP, SEMA3G, SEMA4A, SEMA4B, SEMA6A, SEPHS2, SEPSECS, SERINC3, SERINC5, SERPINB1, SERPINE2, SERTAD1, SERTAD4, SESTD1, SETBP1, SETD4, SF3A1, SFN, SFR1, SFTA2, SFXN1, SGIP1, SGK1, SGMS1, SGO2, SGPP2, SH2B3, SH2D1A, SH2D2A, SH2D3A, SH2D3C, SH2D4A, SH3BP4, SH3BP5, SH3GLB2, SH3RF1, SH3RF2, SHANK3, SHE, SHISA2, SHISA3, SHISAL2A, SHOX2, SHPRH, SHROOM3, SIDT2, SIGLEC11, SIK1, SIK2, SINHCAF, SIRPG, SIRT1, SIRT7, SIX4, SKIL, SLA, SLAIN1, SLAMF6, SLC12A2, SLC12A7, SLC12A8, SLC16A4, SLC16A7, SLC17A6, SLC19A2, SLC24A1, SLC25A13, SLC25A19, SLC25A25, SLC25A32, SLC25A33, SLC25A39, SLC25A43, SLC25A44, SLC25A45, SLC25A53, SLC26A11, SLC26A9, SLC2A10, SLC2A11, SLC2A14, SLC2A2, SLC2A3, SLC31A2, SLC35A3, SLC35C1, SLC35F2, SLC37A1, SLC38A7, SLC39A11, SLC39A4, SLC40A1, SLC41A1, SLC44A2, SLC44A3, SLC45A3, SLC45A4, SLC47A1, SLC4A11, SLC4A2, SLC52A2, SLC52A3, SLC5A3, SLC60A1, SLC66A2, SLC67A1, SLC67A2, SLC6A14, SLC6A16, SLC6A20, SLC6A8, SLC75A1, SLC9A9, SLCO4A1, SLFN11, SLFN13, SLIT3, SLN, SLPI, SMAD6, SMAGP, SMAP2, SMARCA2, SMARCC1, SMC4, SMIM15, SMIM5, SMS, SMUG1, SMYD3, SNAP91, SNN, SNRPA, SNX27, SNX7, SOAT1, SOCS2, SOCS3, SOD3, SORD, SOX17, SOX9, SPA17, SPAG1, SPDEF, SPIN4, SPINT1, SPINT2, SPN, SPR, SPRR3, SPRY1, SPSB2, SQOR, SQSTM1, SRD5A1, SRD5A3, SRGN, SRM, SRPX, SSH3, ST14, ST6GALNAC1, ST6GALNAC3, ST6GALNAC6, STAMBP, STAP2, STARD10, STARD8, STAT4, STC2, STEAP1, STEAP2, STEAP4, STIL, STIM1, STIMATE-MUSTN1, STK10, STK3, STK36, STK39, STN1, STOM, STX19, STX3, STYK1, SULF2, SULT1C2, SUSD5, SV2B, SYNE1, SYNGR2, SYT17, SYTL2, SYTL3, TAF5, TAF6, TAGLN2, TAGLN3, TALDO1, TANC1, TAP1, TARP, TAX1BP1, TBC1D10C, TBC1D2, TBC1D3I, TBC1D4, TBC1D9, TCAIM, TCF21, TCF7L2, TCN1, TDRD7, TDRD9, TDRP, TEAD3, TEK, TENT5C, TES, TEX11, TF, TFAP2A, TFDP2, TFF1, TFF2, TFF3, TFPI2, TFPT, TGFB1I1, TGFBR3, TGIF2-RAB5IF, TGOLN2, THAP10, THAP12, THBD, THBS3, THEM6, THEMIS2, THRA, TICAM1, TIFA, TIGD1, TIGD2, TIMD4, TINAGL1, TINF2, TIPARP, TIPE1, TIPE3, TJP1, TJP2, TJP3, TK1, TK2, TLCD1, TLE4, TLNRD1, TLR10, TLR3, TM9SF3, TMC4, TMC5, TMCC1, TMCO6, TMED8, TMEM106B, TMEM106C, TMEM117, TMEM131L, TMEM132A, TMEM132C, TMEM139, TMEM141, TMEM14A, TMEM150C, TMEM156, TMEM170B, TMEM177, TMEM178B, TMEM184B, TMEM219, TMEM265, TMEM268, TMEM33, TMEM41A, TMEM45B, TMEM51, TMEM54, TMEM62, TMEM63B, TMEM64, TMEM68, TMEM70, TMEM71, TMEM87A, TMEM87B, TMEM88, TMEM9, TMOD3, TMPO, TMPRSS3, TMPRSS4, TMSB10, TMT1A, TMT1B, TMTC1, TMTC3, TNFAIP3, TNFRSF10A, TNFRSF12A, TNFRSF13B, TNFRSF1B, TNFRSF21, TNFRSF9, TNFSF10, TNFSF11, TNFSF4, TNIK, TNMD, TNS2, TOM1L1, TOP2A, TOP6BL, TOX2, TOX3, TP53I3, TPBG, TPI1, TPX2, TRABD2B, TRAF3IP3, TRAF4, TRAK1, TRARG1, TRIM11, TRIM14, TRIM15, TRIM16, TRIM2, TRIM29, TRIM31, TRIM47, TRIM59, TRIM6, TRIM6-TRIM34, TRIM74, TRIP10, TRIP13, TRIP4, TRIP6, TRNP1, TRPM4, TRPV2, TSC22D2, TSKU, TSLIG2, TSLIG3C, TSPAN1, TSPAN15, TSPAN33, TSPAN7, TSPAN8, TSPO, TSPOAP1, TSPYL2, TST, TSTD1, TTC28, TTC39A, TTC9, TTK, TTLL12, TTLL7, TUBB6, TUFT1, TULP3, TUNAR, TXK, TXLNB, TXLNG, TXN, TXNL4A, TZMP1, UACA, UAP1, UBALD2, UBASH3A, UBD, UBE2C, UBE2H, UBE2J1, UBE2T, UGT1A1, UGT1A3, UHRF1, UPF3B, UQCC3, URB2, USH1C, USP40, USP54, VAMP2, VANGL1, VASP, VAV1, VDAC1, VGLL3, VGLL4, VILL, VIM, VIT, VNN2, VPREB3, VPS37C, VPS72, VSIG2, VSIG4, VSIR, VSNL1, VWA1, VWA5A, VWF, WASF3, WASL, WDFY2, WDR20, WDR5B, WDR7, WDR90, WFDC2, WNT5A, WT1, XAF1, XBP1, XCL2, XIRP1, XPR1, XRCC4, YAE1, YAP1, YIF1A, YIPF3, YIPF6, YWHAZ, ZAP70, ZBED8, ZBTB10, ZBTB16, ZBTB21, ZBTB24, ZBTB8A, ZCCHC14, ZDBF2, ZDHHC13, ZDHHC20, ZDHHC23, ZDHHC3, ZDHHC7, ZDHHC9, ZEB2, ZFAND4, ZFP36, ZFP62, ZFP64, ZFP82, ZFYVE19, ZG16B, ZHX2, ZMAT1, ZMYM1, ZMYM4, ZNF106, ZNF112, ZNF133, ZNF14, ZNF185, ZNF331, ZNF334, ZNF385D, ZNF462, ZNF514, ZNF518B, ZNF540, ZNF569, ZNF57, ZNF579, ZNF600, ZNF623, ZNF692, ZNF703, ZNF708, ZNF823, ZNF827, ZNF831, ZNRF1, ZSCAN18, ZSCAN9, ZWILCH, ZWINT

Column: AMS-20-5-171956-s1.xlsx-Enrichment_analysis-Unnamed_31
Genes (41): ADIPOQ, ARFIP1, B4GALT5, BRCA1, C1GALT1, CCNB2, CDK1, CEACAM1, CXCL12, DMD, ECT2, ETNK1, FGFR1, GALNT3, GPHA2, KIF18B, LCN2, LDHB, LPCAT2, LRRC2, MAPK6, MELK, MYC, NAV2, NPY1R, PAK3, PARP9, PLCXD3, PPARG, RAB39B, RAD51AP1, S1PR1, SHE, SLC16A7, SLC25A45, SLC40A1, SOD3, TCF7L2, TGFBR3, TXN, ZDHHC20
